Paper: PMC9968784
Source: Rummagene, which extracts columns of genes from supplementary tables. Genes are given as human symbols even where the study used another organism, and not in the table's order.

Column: ijn-18-987.nxml--Formula_Code
Caption: (EE%), and zeta potential of SPL NPs were studied to select the optimum formula (**Table 1**)  Characterization of the Prepared Nanoparticles, Each Formula Containing 25 mg DrugF1F2F3F4F5F6F7F8
Genes (6): ATP5PF, F2, F3, F5, F7, F8
